Paper: PMC6996923 (part 1 of 3)
Source: Rummagene, which extracts columns of genes from supplementary tables. Genes are given as human symbols even where the study used another organism, and not in the table's order.

Column: elife-46981-supp2.xlsx-PAX7_Up_MYOG_Up_Vs_OCT4-Column_ID
Caption: set of TFs between PAX7::EGFP+ cells and MYOG::EGFP+ cells (Figure 2—figure supplement 1D and **Supplementary file 2**)  DGEs and GO terms of Three groups and DGEs of Two groups, Related to Figure 2E and Figure 2—figure supplement 1D
Genes (796): MPRIP, ROBO2, LPAR4, FBXO11, RFLNB, ARHGEF7, TNC, KDM5A, VPS28, LONP2, TTLL7, DIPK2A, DENND5B, USP20, CPM, ALDH5A1, ZBTB10, BAZ1A, KLHL20, FOXJ3, FOXK1, ARHGEF12, PITRM1, SMC5, EGR1, PC, AGAP3, NDST4, SPEG, MFAP4, BRD10, MACO1, ST7, VAMP2, FBXL12, IGDCC4, RC3H2, CCDC22, FAM174A, VGLL3, MAX, CCNG2, SMARCA2, NPHP3, TMEM108, EDN3, AKAP13, ARK2C, NFYC, RTL8B, ZNF91, TBC1D12, HOXA7, ABAT, ARHGEF2, TMEM175, IGFBP5, GPSM2, IRGQ, MEOX1, ZBTB5, COL2A1, TULP3, ZNF184, NCOA1, FGF9, PYGO1, MARF1, ARSJ, USP3, ARID5B, LMF1, EOLA1, ZNF148, MAN1A2, TBC1D13, GREM2, PDK2, MTSS2, ABCC9, AKAP4, LMBRD2, CARD19, TCF4, ZBTB22, LAMA2, TP53BP2, HOXD9, GIT2, TBC1D20, BCL7A, CPQ, MACROD1, NRIP1, ATF6, SLC40A1, SPATS2L, ZNF536, CHIC2, RAPSN, GPATCH11, SNPH, EPC1, ATP7A, RIMS4, PDIK1L, KIF16B, LRCH4, SLC38A6, EGR2, MBNL2, INO80B, IGF2, VPS37B, LAMB2, LNPEP, EIF1, PITX3, DXO, HES6, GBF1, BPNT2, LRRC23, CTIF, NFIB, NRBP2, MID1, TNIK, NDN, GPD1L, RB1, TMEM117, AFAP1, PHF20L1, RRAGD, KCTD18, RHOBTB3, KBTBD2, TSPAN9, EVI5, RPL13, PAG1, RARA, H1-0, MEGF10, TGFB2, ANKRD50, HOMER2, IL17D, BMPR2, ZNF514, RXRG, CDH7, SOX8, NCALD, MED13, PTPRD, PDGFC, KLF12, BTN2A1, LHFPL6, PDGFD, LRFN5, MAP2K5, QKI, CCNI, ERBB3, RRP8, ZC3H11A, JAK2, CCND2, CAPN6, ZFPM2, IFIT5, PGBD4, TBX18, ST6GALNAC5, ULK2, TOM1L2, TCAF1, PKNOX2, FCHO2, KCNN3, ZNF316, MYO9A, KAZALD1, VLDLR, GAMT, SMTNL1, TTC32, TNFSF4, RHOBTB1, GOLGA8A, POTEF, CLHC1, LYRM2, CCSER2, NFATC3, ZBTB47, VSTM4, PINK1, CES2, KDM3A, DGCR6, AGO3, XPA, ALPK1, AKAP9, KREMEN1, LENG1, FCHSD2, ZNF70, TGFBR2, KANSL1L, REV3L, GPSM1, KLHL13, PEG10, AKNAD1, NOTUM, CCNL1, USP11, HABP4, SLITRK4, SSPN, OPHN1, USP38, PDZRN3, ADCY9, PABPC5, PCGF5, CEP112, FHL3, AZI2, PGM5, PCBP4, PCDHB2, TMTC1, SHD, ZNF516, ZNF543, DCLK2, CBX8, ZEB2, MTERF2, FGF10, PARP6, KANK4, SOS2, COG1, CSRNP2, SNAP25, MUSK, SNAP29, CEP63, KCNMA1, FOXN2, TEAD3, FAM171A2, BTG1, LNPK, NDUFAF3, TRIO, RHOB, FAM13B, RAB40B, TLE5, CLEC16A, RNF150, LRCH1, ZHX1, VIM, FAABTP, GTF2IRD1, PNMA8A, NCKAP5L, LIG4, SCRN3, TSHZ1, SLF2, SFT2D2, IDH2, NANOS1, EIF4ENIF1, KMT5A, CBX4, TXNDC11, ADAMTS1, TSHZ3, MTHFD2L, CALCOCO1, MAPK8IP3, FAM120B, ZNF805, POTEI, YIPF4, ACVR2A, DOP1A, ENPP6, LZTS1, CCDC8, HDAC6, ZNF654, ZNF124, MOAP1, ADAMTS9, NR4A1, LRRN3, CXXC4, TAPT1, ASXL1, NICN1, RBM20, CDON, KLF2, ZNF800, CSPG4, CEP85L, ZFYVE16, RUNX1T1, VPS9D1, ITM2A, GFRA1, PHC2, RALGAPA1, TAGLN3, FHIP2B, RALGDS, FAM161B, SYNPO, COMMD3, SEPTIN5, OBSL1, GADD45A, PPFIBP1, DENND4A, GATM, RNF157, CLCN5, NFKBIL1, MVB12B, GGCX, ZNF624, FBXO10, SLC24A3, WDR13, ZNF853, EYA1, ZSCAN2, TANC2, SORCS2, MAPK15, FATE1, DNAAF9, RTL6, ZNF302, ZNF880, COL16A1, SAMD5, EPHA3, ARHGEF3, CEP350, MTSS1, ZSWIM6, NXPH2, SLC12A2, BCDIN3D, NKIRAS2, ARPP21, GPR155, CYS1, PPP1R15A, CELF2, UBE3B, RELA, CHST11, TMEM169, ZNF276, FBXL17, GLIPR2, PRR3, CSRNP3, PEX11B, ZNF251, TRMT10A, BTG2, SIX1, DPP7, FOXP1, ACSS2, CACNA2D4, PTPDC1, ZNF521, SESN3, CDC25B, SNX29, SEMA3B, FOXO3, NUMA1, PTPRM, AGAP2, CTDSP2, YJU2B, MEX3B, USP47, DOCK9, C5orf24, BMPR1B, KLHL8, MXI1, ASXL3, FYN, FRMD4B, SCML1, TARS3, TNS1, USP30, TMEM131L, TBC1D10B, SERTAD3, SEC24B, PDGFA, CASS4, RXRB, NUDT3, TSC22D3, COL12A1, USE1, HCFC2, HOXA9, LRATD1, TANC1, ZNF862, RAB22A, NCS1, PDS5B, ZNF324, OLFML2B, CDKN1C, WDR45, BLCAP, SDCCAG8, DNAJC12, SRR, NNAT, ATG2B, SYNE1, NPEPPS, NEDD4L, PIK3R1, LZTR1, GPX7, GAL3ST4, IRF2BP2, NNT, MAN2A2, SMTNL2, PNRC1, EYA4, MEGF9, MIDEAS, ATP11B, MYLK4, NR2F2, SUSD6, VGLL2, CITED1, CHST1, ZNF25, TACC1, ST6GAL2, STS, TESK1, LDLRAD3, SCMH1, SCAPER, CRACD, TTBK2, SRPK2, SMAP2, MAP4, DACT3, RBFOX2, LRRC41, FRMPD1, APPBP2, TTC3, KLHL22, ATP2B4, ADGRA3, PLAGL1, IL1RAPL2, ZNF189, CDK14, ZNF821, KDM1B, FSIP2, SULT1C4, PIK3C3, CCDC174, KATNAL1, PARM1, TRIM44, ZNF407, NBEAL1, SYNE3, JUNB, RUFY3, ZBED6, MBTPS2, UBXN6, BACH2, MPPED2, EPM2AIP1, SENP7, MOB3C, TIMP3, ERGIC1, TAMALIN, C14orf39, TSEN34, PPP1R3E, CDK5R1, PWWP3A, TP53INP1, SNX19, PTGR3, USP40, ZSWIM8, OCA2, PRR5, CAPN7, BARX2, PHC3, GOLGA1, MYOD1, HEYL, PRDM2, IL11RA, MAMSTR, COL21A1, MET, GPC1, RIOX2, WARS2, CPLANE1, SMPDL3A, DAZAP2, TCEAL7, TULP4, EGR3, OXSM, TBC1D19, CLASP1, HOXD8, PDE10A, FBXW8, CHD3, IER2, TTYH2, LRRC57, GLRB, ADGRL3, MACIR, CLCN4, SPG21, TOGARAM1, PDE4D, ASB8, JMJD4, KLHL21, WDR47, KIFAP3, SYTL3, MXD4, EVI5L, RGS16, PCDHGB6, GRK4, PARP16, INKA2, MICU2, EYA2, ZNF112, FAM228B, KLHL29, AMOTL2, TEAD1, CXCL14, TAS2R46, TYK2, WHR1, FAM110B, GSTM2, MSRB3, MBD5, DYRK1B, QTMAN, ZBTB40, COL25A1, ZNF337, ERV3-1, SIX4, MBD1, TET2, PER1, ZNF438, RRAGB, STARD13, PARVA, TCF12, RYR3, SMAD3, TRAPPC2, OLFML2A, BMI1, TMEM170B, PRMT2, ARHGEF17, RFTN2, ARNT, ERCC4, BCHE, BACE1, PLEKHO1, MAGED2, ZNF641, MCAM, CYTH1, POLK, SLC9A9, SEC31A, HSPB1, SLIT2, HES1, RP9, TSPYL4, DACT1, TXNL4B, KCNJ11, FER, PALM, PLXNA2, EFCAB7, CAMK2D, ST8SIA2, SOX6, CHMP3, ZNF491, NKAIN4, LZIC, FGFR4, MED30, WIPF1, STIM2, NUDT19, ZNF446, KAT2B, ZC2HC1A, ZEB1, PHYKPL, KLHDC1, FRS3, DDX39B, PPP1R14C, ALDH1A1, CNKSR3, CUEDC1, RAB6A, NOG, TMCC3, PPM1F, PHLDB2, WDR5B, PLXNB2, FZD1, MROH8, RREB1, SERTAD2, SAMTOR, CUL9, VGLL4, AKT1, SPRY1, YAF2, NAV3, ATOH8, HOOK3, AGPAT3, MICOS13, TSTD2, ZKSCAN1, TRO, WRNIP1, CDH15, HIP1R, ZCCHC24, CBFA2T2, PABPC4L, FARP2, MTFR1L, ANXA6, TAS2R19, ZBTB17, AFF4, BCL11B, AP1M1, DBNL, CCND3, NBPF1, RNF103, FGFRL1, PPP3CA, VEGFB, MIMS2, TMEM119, FAM204A, PIK3CA, MUS81, EBF4, SHC2, HELQ, ASH1L, EEF2K, HOXA10, ZBTB18, PLCXD2, TSPAN12, ARHGAP10, AOPEP, SAMD11, SPOCK2, GSTM3, SEMA3C, CDO1, TADA2B, SMARCD3, KCNH2, SKP2, FYTTD1, EXPH5, PALMD, RGMB, ZNF436, PALLD, C14orf132, PI4KB, KAT6A, EPHB3, IL10RB, SH3PXD2A, SGCA, ATP9A, PDLIM3, PRRG3, CDH11, PITX2, ZC3H12C, CCDC92, PHF2, PTPN21, TRIM69, APBB3, RTL8C, SMAD9, RNF169, NRK, NIN, TRIM62, ZNF704, PTOV1, APC, GZF1, LRP5, CLK4, CCDC184, KLHDC10, NFKB1, CACFD1, ZMYND11, AMIGO1, FKBP15, SPIN2B, PCGF3, ATAD2B, TMTC2, NADK2, TPPP3, FASTK, ILKAP, RBMS3, UBOX5, SUPT7L, PROX1, AP5S1, HECA

Column: elife-46981-supp2.xlsx-PAX7_Up_Only_Vs_OCT4-Column_ID
Genes (925): EVC, SMYD2, GPHN, DDHD1, DUSP10, CLBA1, KANK2, CS, HEY1, ANKRD36, ZBTB34, ARL2BP, HS3ST3B1, INIP, FSTL1, RNF122, GHR, RICTOR, AKR1C2, PRL, ZNF697, ZNF841, ZNF740, PKP1, DYNC2I1, H2AC21, MBNL1, CSTPP1, LRRC28, H2BC26, UTRN, CLMP, PDE8A, TTL, BAG1, SZT2, TRA2B, SMIM8, ZNF140, WDR73, ELAC1, PIK3R3, ZNF711, LEFTY1, MED12, TPRA1, CRAT, METAP1D, MOB3A, STARD9, TSPO, MATN2, RTL5, CRYBG3, EFEMP1, RCOR1, TBC1D32, USP42, ZNF688, RWDD2B, SLC25A25, TCF25, INSIG1, H6PD, DCLRE1B, WDR7, FOXP2, DUSP7, MPP3, CCDC102A, ZNF512B, ZNF395, PPP1R3D, SEMA6B, H2AC11, GPR156, ACADL, GXYLT2, H2AZ2, HOXA11, NFIA, AKT1S1, GRK5, SCN9A, MOXD1, RGS3, SAMD13, TRMT9B, FLRT3, ALDH4A1, DCAF7, TCEAL9, GLT8D2, TP53RK, SCCPDH, NTN3, TBC1D5, FANCB, RBBP9, TMEM107, ABHD14B, TCHP, ACKR3, EMID1, EPC2, C1QTNF6, EFNA1, C5, ZKSCAN2, DDR2, SDC2, FNDC3A, EFNB1, B3GLCT, PHKA1, C1QTNF2, NME6, EID2B, CXCR4, PM20D2, BEND5, C19orf12, MERTK, ATXN7L2, SFMBT2, KLF6, FOSL2, DLC1, SENP5, IFT22, PACC1, TAS2R30, PDE1C, E2F2, AMOTL1, FOXS1, SIGMAR1, RPS6KA3, INTS9, CCP110, WASF3, ARHGAP15, TBC1D4, DVL2, ADAMTS15, ZBTB26, HGSNAT, CD99L2, EEFSEC, TMEM106C, KCNF1, TSC2, ATRN, LRIG3, MED31, NTN1, CCN4, FRYL, ZNF584, TUBGCP2, SCUBE3, MNS1, KALRN, SSTR2, WDR19, APBA2, TBC1D9B, NBAS, MAML2, MTMR4, TRAK1, CYP27C1, OSR2, ODF2, FARS2, PFKFB3, BIVM, SPAG9, TRIM68, KCTD20, SOCS3, DISP1, MACROH2A1, ZFHX3, JUND, RCOR3, CEP57L1, MBP, ZNF783, NDRG3, NOP53, RGS12, ZNF384, CEP89, CC2D2A, LRCH2, MATCAP1, GTPBP6, CD58, SH3GLB2, TAS2R31, AEBP2, ANKRD36B, CCN1, HNRNPDL, TBX1, H2AC13, SLC35D1, NGFR, PTGER4, MKLN1, FAM217B, SNRK, KCNA5, ITGA9, ELF4, LIN52, NELFCD, SOX4, DPYSL4, DOCK7, CBX6, ITPRIPL2, PURA, SRF, CNRIP1, KIAA0586, IL17RD, TBC1D2B, ZNF440, DCAF10, EEF1AKMT1, VHL, ARB2A, TNRC18, MYC, MMP23B, MTR, SLC25A6, OXR1, LAMA4, KBTBD6, TRAM1L1, ZNF3, BMP1, CREB5, GPR161, TANK, DDAH2, AQP4, PARP8, BEX3, IL1RAPL1, INTS6L, ZBTB1, NREP, JUN, ZNF239, ADAMTS10, FNTB, MXD3, SPARCL1, PLP2, SULT1A1, C1orf54, FADS1, EBLN2, TNIP1, NFIL3, AMPD2, SIRAL2, ENOX1, COL6A6, KIDINS220, TMEM130, CIBAR1, SPSB3, PCDHB14, IFT43, NXF1, SPOP, NECTIN1, WASF1, SIM2, DCHS1, CFAP44, KAZN, P2RX3, ADAMTS17, ZNF428, BMF, TMSB15B, LRP1B, NAB1, GAS2, FZD4, STC1, CHSY1, STAT2, POLA1, YBX3, RUNX1, SYDE2, SETBP1, DMRT3, EGFLAM, SCD5, MED23, NT5C3A, LTBP4, MYH13, MANEA, BTN3A1, WASHC1, TK2, NSD3, ZNF26, FTO, L3HYPDH, ACSS1, SLC1A4, SETD2, SLC8A1, RNF123, ZNF891, CEP164, GLCE, FANCC, CHODL, ACBD6, HHAT, CSNK1G1, KIAA1614, BORCS7, SMIM13, TMEM45A, SCN7A, CTSO, NAGLU, SIAH2, VTI1A, EGLN1, SEPTIN11, ALKBH2, ZNF32, FARP1, ADCY7, ADRA2C, MIPOL1, ZNF518B, MAP4K4, SLC16A14, RXYLT1, METRNL, ISY1, SPOCK3, LIPG, LPGAT1, NENF, PSD3, GADL1, JOSD1, UTP14A, CDK19, ATAT1, SLC35E2B, UBTD2, ADCYAP1R1, ZNF473, FMR1, FOXC1, PCDHB11, RECK, TBCK, IFT38, DENND2B, GNA11, LZTFL1, TIGD1, RBM22, GNPDA2, ITPKB, NAP1L5, PCNX4, ZNF557, ROBO1, CCDC3, CCNE2, PIBF1, TDO2, BRME1, ZFX, PCDH7, BBS5, PAM, PARD3, FAHD1, ZNRF3, C20orf96, B3GALT6, NEK6, RAI1, PRKACB, CDK8, TEX264, LUM, SYNJ2, DOCK6, SIM1, H2BC4, PARD6G, PDCD4, COL5A1, SMARCE1, USP16, ANP32B, TLN2, FKBP9, PCDHB10, ADGRB2, DCAKD, GSN, H4C3, PODXL2, ARSI, RBMS2, PARVB, EIF3F, THEM6, H2BC21, ARHGAP28, FBXO42, SULF2, SESTD1, VPS37D, PLEKHA2, SETDB1, DAGLA, SFT2D3, FAM171A1, CCDC15, ALG9, TBC1D9, SCUBE1, DCAF12, BTBD7, ZNF248, TMEM185B, NDFIP1, AKR7A2, PRKCB, SSBP2, CEP41, ST3GAL1, AMOT, MYF5, DIXDC1, COL5A3, ZHX3, PRDM16, SPICE1, SNAPIN, PRDM4, MCL1, SERTAD4, MAPKBP1, PPP1R11, ZNF432, CCDC134, GNAS, HS3ST3A1, ZRANB3, HDAC7, METTL24, DMRT2, EYA3, VPS13B, SUSD1, MBTPS1, MDFIC, CADM4, RRBP1, IFT70A, PDE11A, EXO5, TMEM121, SYDE1, RND3, FKBP7, MBLAC2, TMEM131, OLFML1, PCOLCE, OGFOD3, SCLT1, TNFRSF19, EBF3, GPC3, PPP1R9B, CEMIP2, C2orf42, RFTN1, NXT1, LMO3, HRH1, HMGCLL1, FAT4, BCL7C, SLC25A24, KLHL14, SNX1, IFT88, AKR1C1, DOC2B, GPR135, ST3GAL2, CYTH2, CDC42EP5, NLRP1, CCDC57, CMTM3, RPS15, TTC28, GUCY1B1, ATP7B, RLIM, GUCY1A1, DYRK3, GTF2F1, DENND6A, SIL1, COQ7, DUSP1, DNAJC9, HSPA12B, PCGF1, CHRNA9, MMACHC, TMEM132A, WNT3, SIX2, BCAR3, RAD9A, CSAD, MARVELD1, NRM, TRIM5, FAT1, KRABD3, SCARF2, AIP, ZKSCAN7, PCED1A, LGI2, ADORA2B, LRRC3B, STX10, SIK1, TUB, CBFB, SEPTIN6, FRMD4A, MSC, RAB3IL1, RAVER2, ARIH1, PCDH17, TMPO, SLC44A2, OAF, NEURL1B, ZNF785, CEP19, ZNF180, GALC, PMP22, IGFBP2, ING3, MCTS2, IFT56, GLE1, COL6A3, SDC3, DIS3L2, FIGNL1, EPHB2, LGALS8, IDUA, RBM4B, EPB41L2, AMER1, PDLIM7, SDK1, CENPB, PHF21A, CAMSAP1, ABCA2, PAX3, SLC2A4RG, OSBPL6, ZNF343, TTC23, DCN, LOXL1, C6orf163, ATPSCKMT, TAS2R20, H2AC6, CRTAP, APLN, LIN54, ATXN7L3B, PIGM, UBE2D4, ZNF764, ELK4, FAM43B, FAT3, MGAT3, ZNF354B, TENM4, ZNF546, BCL2, BARX1, TAS2R43, SLC30A4, NDUFV1, FOS, LPIN1, DICER1, TIFA, MEST, RNF144A, GSG1L, MAP3K20, MACROH2A2, CDYL2, PHF14, ZFP1, MDFI, BTN3A2, ZNF467, ST3GAL4, JAZF1, SIMC1, PXDN, SIK2, TASOR2, RNF111, SLC39A9, FAM89B, GSK3B, FAM43A, INVS, FERRY3, SELENBP1, ERBIN, COL8A2, MBNL3, PCDH18, PITX1, MAST2, SGPP1, PTPRT, ST3GAL3, ARPIN, ID3, HUNK, STAG1, ZAP70, NETO2, C1QTNF3, POGLUT3, PARD3B, TSKU, TRMT5, SPACA6, GAS1, PLEKHG1, DDHD2, MVK, THRA, CDK6, CYTH3, TMEM231, XPNPEP2, PLK2, LCOR, C15orf61, CHST3, SH2D3C, CEP295, SEMA3G, GPRASP1, ZNF287, PSTPIP2, C2orf68, MAGEH1, BTRC, ATAD2, CLN5, LRIG1, MAST4, ACOT2, THG1L, ZNF292, TIMP2, IFT46, H2BC15, ZFP30, CARD8, PCDH9, ADAM28, PLCD4, PBRM1, PPM1L, FAM168A, IL4R, SREK1, SCARA5, CRISPLD2, NOTCH2, HERC2, HEY2, MED17, POMT2, KIAA1549L, FOSB, HES4, FAM168B, CLTA, KIRREL1, XRCC1, ACTR1B, LYPD6B, NTF3, ROCK2, TSPOAP1, EVL, ZNF846, RAB32, SEPSECS, TNPO1, MYCBP2, BCAT2, LSS, CNOT6, KBTBD11, CCN2, SLC25A51, DNAJB12, SLFN11, FBLN1, LBX1, PAF1, RHBDD2, NPTX2, RGCC, GRIA2, RNF216, VPS11, ENC1, EEF1AKMT3, CFH, C4orf46, NCR3LG1, XXYLT1, RAB33A, NFRKB, COQ6, C14orf93, CILK1, REP15, CIRBP, MSL3, NEK1, ZNF562, LPIN2, FOXK2, B3GNT5, CCNL2, EMP3, FAM53B, UBE4A, TENM3, MGA, NHERF2, NFATC4, ODC1, H1-4, CRTC3, RPL10, DCXR, FNDC3B, ZFP91, SARM1, ZNF548, ZNF594, GNE, RNF40, AQP3, BICD2, TMEM97, ZNF37A, SMAD7, LRP12, PCDHB9, FXYD6, THAP7, DAAM1, FMNL3, GSTA4, BBS12, RBL1, CFAP20DC, SMTN, FAM13A, B3GALNT1, CORO1A, MARCHF3, MMAB, STOX2, INKA1, PACRGL, ABCB10, COLGALT2, ZNF250, RNF149, USP46, CEP170, TBC1D24, AADAT, C1QTNF7, PTGFRN, NET1, IFT172, PHF10, NAA16, ERCC5, AASDHPPT, ZNF664, PXMP2, APPL2, ELOVL2, DIP2B, ZNF84, POLE4, STXBP6, RGL1, IL6ST, BPHL, SUN2, ABHD14A, ZNF221, ZFHX4, HP1BP3, KCTD12, ADGRA2, RIC1, DOP1B, USP21, RPS6KA4, CANT1, CTDSP1, STK40, C6orf89, PAX7, TTLL1, MORC3, CHD9, DUSP9, ZNF335, EMILIN1, SYT11, CARS2, BTBD9, SOBP, KLF4, TRAF3, APOL4, KIF21B, ZC3H8, IGSF3, IFI44, ASB13, REV1, FIBIN, LRRC58, ZNF235, PCDHA6, RGS7, JAGN1, PIGX, EZH2, ACAD9, ZNF75A, NOTCH3, SRSF6, CDK2, MOCS3, RUFY2, CLCC1, SP3, HDAC8, PRTFDC1, ULBP3, ZDHHC9, TXNRD3, SSH2, FBN2, ANAPC2, MC4R, RXRA, LFNG, IQCE, GAB2, DPY19L2, ZNF362, LRRC3, IFT70B, THEM4, RAPGEF6, PLD1, SNAI2, FBXO17

Column: elife-46981-supp2.xlsx-MYOG_Up_Only_Vs_OCT4-Column_ID
Genes (849): RTL1, CACNA2D1, NT5C2, PPP1R15B, CREBRF, CCDC141, CNOT6L, CFL2, HMBOX1, CACNA1S, RAP2C, ZER1, IL13RA1, SGCB, FGF13, MEF2A, TSPAN31, USP2, NFATC1, PRKN, CASQ2, AKAP8L, GORASP2, LCAT, MAP6D1, ZMAT3, LRRC14B, USP6, GRIP2, SGTA, TMPRSS15, GOLGA8B, LRRC39, ALPK2, ZKSCAN8, IFRD1, MAPK4, NECTIN3, JAM3, IQSEC1, PDE6B, FNDC5, SOHLH2, EPB41L3, DNASE1, ANTXR2, HDIP1, MYADML2, PSEN2, TAL2, SMPD1, NHSL1, LMCD1, ZNF879, TMEM255A, UNC45B, ADAMTS4, SLC17A5, BAG3, ZNF333, C4orf54, ADGRD1, DEPDC7, NPNT, PRPF18, TUT4, RNF144B, FZD9, MYLIP, APAF1, ARL6IP5, TNNT3, PDE4DIP, KLHL40, CNTN6, TMEM100, AKT3, MPC1, HAGH, HECTD4, KIAA1671, LIMA1, FOXG1, SERINC1, PXN, DLL1, ZNF460, DMD, SLC16A2, PPM1E, TBCC, GDF15, MEF2C, ITGB6, ENOX2, ZNF585A, ARMCX4, RAB9B, SVIL, DGKD, ENO3, HLCS, DLK1, DOCK11, TERF2IP, SPATA20, CHRNB1, C10orf71, PAAF1, KLHL24, WBP1L, NUDT16L1, COLQ, ZNF385C, SECISBP2L, DCK, ARFGAP1, CAMSAP2, ANKRD46, DGKB, MXD1, LRP4, SLC7A7, PPM1A, BCL2L13, HRC, ALPK3, MSANTD4, MSTN, KIF24, NIPSNAP3B, MRAS, NOD2, NBEA, SYNPO2L, DYSF, ARHGEF6, CRELD1, NEFM, PABIR2, RELL1, ELF1, BKGD, CORO7, CYLD, ENGASE, DUSP22, MAPK1, TTN, EGR4, SDE2, IL18BP, NRN1, SBDS, MICALL1, WNT9A, TET3, FRMD3, PRRT4, NUDT17, MYBPH, USP13, NPC1, KLHL41, TMEM38A, MED19, GPC5, NEB, ALG10B, SMPX, FAM222A, RBM18, REEP1, STUM, ZDHHC21, ADGRA1, ISL1, PLAC1, AK1, SPAG6, PLK3, HJV, ZNF319, ABTB2, ZNF264, RTN2, CDKN2D, ARHGAP36, PHEX, ADPRM, CHRND, PBXIP1, RASGRP3, ZNF441, CLIP2, RTN4, THBD, DNAJC5, DVL3, SSH3, PPME1, ASIC4, PPP2R5B, TOM1, ABTB1, SMYD1, CDC42EP2, HDAC9, XRN1, COL22A1, MYL5, SLC4A2, PPM1K, SNTA1, ITPRID2, DCX, GLRX2, PRSS53, FBXL22, TBC1D8, TMEM120B, TBC1D1, DLG2, MYF6, PPP1R3C, INTS12, GYS1, C19orf47, ADAMTS5, KCND3, DMPK, MTURN, YPEL5, PLD3, EFCC1, SLC66A2, CHD2, ARHGAP9, MYO18A, CASKIN2, CYBRD1, ITGA4, KLHL31, RAD23A, EFHD2, TSPAN7, MGLL, MORC4, PRR4, DCAF6, TCEA3, HSPA1A, WDR26, SLC35F5, DUSP2, LRRC1, PREPL, TCEAL1, ARHGEF37, ST3GAL5, RPS6KA5, APOBEC2, ZNF275, USP18, SAMD4A, ADAMTSL2, PHLPP2, KLHL30, UTS2R, RASAL2, DSCAML1, MARK4, GPR37, GREP1, MIEF2, LTK, SEPTIN4, TNNC2, TNNC1, CASZ1, GADD45G, FAM193B, RPRM, HEMK1, CAV3, IGSF11, GPR153, HOMER3, SLC6A13, TG, WSB2, UBR3, ANKRD65, MCU, CLK3, KIF19, TPD52L1, MST1, TRDN, MAMLD1, COG3, ZBTB43, SELENOW, SEMA6D, BORCS6, KLHL28, NAB2, CLPB, TBX15, BTBD6, PRKAA2, PRDM8, PLEKHM3, MSS51, STYXL2, SMIM10L2B, DIP2C, XIRP1, KCNJ2, RALYL, MYL1, TPM2, PCSK6, PITPNM3, EPM2A, TBX2, ADAMTSL5, SHISA2, TMCC2, DEPTOR, INPPL1, CRY2, SLC25A30, SPTAN1, GKAP1, NOL3, TIGD7, PLEKHM2, GTF2B, SLC46A3, CMYA5, TMEM86A, DBH, ACTN2, JAG2, SETD7, ANKRD44, MAGEF1, LURAP1L, ACTC1, LATS2, ATOSA, ACOT11, E2F8, PPP3CB, CSRP2, DUSP26, ZNF592, TMEM109, FGF7, PLCE1, BCL2L1, TBCEL, RNF19A, CLIP4, ATF7, OPN3, MNAT1, TPT1, CCDC90B, TRIM72, MYMK, BCL6, NR3C2, ARMCX6, MOSPD1, NEK7, RMND5A, N4BP2L2, RFNG, LYSMD4, ZNF181, PRIMPOL, RASSF3, SNTB1, STIM1, RAB5B, RGS2, SPRED2, SCN3B, YPEL3, YY1AP1, ZDBF2, CAND2, PRADC1, SMAP1, ADORA1, TRIM63, CKB, EDEM3, KRT40, CRYAB, BRINP2, ETFDH, PDLIM4, TSC1, FITM1, STAM2, EIF2B2, CSMD1, SLC15A2, SETD3, VPS39, ZNF385B, FSD1L, TTLL11, PDLIM5, TRIM55, UNC5CL, CACNA1H, PJA2, TMEM9B, KLF5, GALK1, MINAR1, INPP4B, EHD1, YPEL1, PPFIBP2, LIMS2, TMEM115, WNT11, USP35, MLLT3, MAP1LC3A, CALCRL, SPHK1, COL19A1, ARHGAP24, SPTB, RALGPS2, IQCK, MYL11, XPO4, ELMO1, PRDX6, SLC25A20, DES, PRR32, RTL10, MYPN, ANKRD36C, RANBP10, TRAF6, ATP2A1, CHRD, KIFC3, IFIT2, SC5D, TSPAN33, SEMA3D, WSB1, ARMCX2, TRIM45, HSPB2, IP6K3, PICALM, ZCCHC12, RYR1, ZNF556, SLC25A42, PWWP3B, CACNG4, PROB1, PCDHGB4, MID2, ASB4, KCNJ8, CYB5R1, SCAF11, RIPOR2, RNF217, MED13L, ATP2A2, PLEKHA7, FSTL5, RHOQ, MTHFR, ENPP4, ZFAND2A, TBL1XR1, C3orf52, ADAM12, MEF2D, CHRNA1, TOB1, SRPK3, DOK5, NCOA7, HIVEP2, SH3GLB1, MYOG, CPEB4, SATB1, ARX, CHRNG, LMNA, MICU1, TNNT2, VASH2, HDAC11, TLCD4, STOML1, MYH3, DYRK4, RASSF4, ARMCX1, DYRK1A, PTPN1, OTUD4, PPP3CC, CACNB1, PCDHB1, CSDC2, PRR16, DYRK2, LRTM1, PEX2, SLC25A34, FAM174B, TRIP12, NKAIN2, ACOX3, ARHGAP31, CUL7, JSRP1, EXOG, SERTAD1, TMEM88, SLC12A4, ERBB4, BMERB1, PCDHA4, LRRFIP1, FOXO4, MTMR1, ZNF106, ABLIM3, ANKS1A, ZNF226, RGR, IL17B, COL11A2, VPS45, SCT, ZNF668, TRIM38, ZFP36, TUBA4A, WHAMM, ELFN1, FAM114A2, RAB4A, PLEKHA6, CDK13, DHRS7C, ANKRD13A, GJD4, AFAP1L2, KATNBL1, ITSN2, LDB3, TMEM201, SPX, SASH1, NKIRAS1, HSDL2, RNF227, ZNF555, HERPUD1, MAML3, NUMBL, MYL6B, ENAH, MAMDC2, PTGES3L, WDR5, ACSL1, CAVIN4, FHL1, MAGED1, MB21D2, N4BP1, PCDHGC3, JMJD6, IL32, NES, MAPKAPK2, SPHKAP, DNAJB2, PPP1R3F, POPDC1, TM6SF1, PKIA, STX1A, TMED4, SNX18, LYSMD1, TMUB2, ACYP2, PTGDS, MITF, SYNGR2, PRKAB2, LMOD3, ARMCX3, SLC44A3, FLRT2, EPCIP, TNNI2, N4BP2L1, FAM8A1, DYNC1I1, TRIB2, ANK2, CLK1, CRPPA, STK25, OSBPL7, PRICKLE1, FBXO32, AKAP17A, MYOM3, TGFB3, RPS6KB1, JPH2, UBE2E3, RPRD1B, MYOM1, NMNAT3, HIPK3, COG5, ACSF2, C3orf62, TRIM54, DCAF5, ZNF699, ATP8B4, NEURL1, PYROXD1, MYO18B, MYL4, ITGB3, TTC13, KLHL18, ETFRF1, TRIM52, GAB1, AKAP6, MPC2, SLA, RUSF1, ELL, ENDOD1, SLC4A3, LCNL1, STK3, MAU2, TNFAIP1, PGBD5, MYO1C, TSPAN3, BIN1, CDC14B, COMT, ZNF77, SGCD, CXXC5, WDR44, TRAF5, EAF2, EDA2R, RUSC2, CAP2, FAM78A, WIPI1, EXD3, TNNI1, RDH12, KCNJ6, SYNC, PKIG, B3GALT2, GJD2, CRYL1, ARRDC4, NECAB3, AKIP1, THAP3, JOSD2, C1orf105, GPN2, PRKAR1B, TECPR1, HINT3, SNAI1, DOK7, RBM24, PYGO2, TRPT1, KCNJ4, CCNY, SLC12A6, WNT10A, JPH1, RBFOX1, PPP2R3B, ZZEF1, KREMEN2, KPNA1, LIN7B, SIRT2, MYMX, MYADM, RHBDF1, UBE2QL1, PPFIA4, SPRY2, PARP9, UFSP1, ADPRHL1, TMEM65, HSPB3, TIMM22, RBM38, SRGAP2C, SEC24C, SERPINF1, RASD1, BACH1, LRRC30, COBL, POU6F1, STAC3, SIRT4, DDIT3, GOLGA3, HOXB7, C1orf198, GMPR, FLNC, CAMK2A, FOXO1, NCAM1, STX5, KSR1, SLC20A2, UROS, SRL, CNN3, AGL, KIF1B, MSRB2, ATG4A, SLN, MIXL1, PAN2, MYBPC1, CACNG6, TUBGCP6, TMEM52, IGF2R, ARID5A, RAG1, LRRN1, JAM2, TXLNB, FILIP1, MYO16, MYH7B, OFD1, IFIT1, SAR1B, TMOD1, DDX24, CA10, CDKN1A, AKAP11, NMNAT1, ANKRD13D, EXOC6, REPS2, SHISAL1, RHOBTB2, NEXN, EHBP1L1, MRLN, MRAP2, BEST3, JMJD1C, GOLGA2, RFX3, SRGAP2B, SGCG, DNAJB9, FBXW7, ZYG11B, TRIM8, OTUD1, GRINA, VWA5A, NKX6-2, FYCO1, ACTA1, ATXN1, PURB, PACS2, ATP2B1, ZNF622, TEAD4, NELL1, CARF, SH3BGR, GOPC, CFAP20, TP63, EFHD1, DNALI1, TNNT1, ACHE, MACF1, MAP1A, TMCC1, PRKD1, MYORG, MROH9, ZCCHC4, MYOT, AFAP1L1, GRAMD1B, LIN37, ITGB1BP2, ENDOG, ZSCAN18, AGO4, ALAD, WDTC1, GLCCI1, SLAIN2

Column: elife-46981-supp4.xlsx-PAX7_Up_Only_Vs_OCT4-Column_ID
Caption: cell populations in terms of genetic distance and relatedness (Figure 6—figure supplement 1A and **Supplementary file 4**)  Gene expression levels, DGEs and GO terms of Three groups and DGEs of TWIST1 KO lines, Related to Figure 6 and Figure 6—figure supplement 1
Genes (338): TAS2R43, THEM6, ZNF841, SCARA5, NAP1L5, ALG10B, DGCR6, ZNF420, ARL5B, PCDHGC3, TAPT1, KLF5, ZNF594, PPP1R3D, ZDBF2, TBX1, FOXN2, SLC35F5, TAL2, C15orf61, TRIM52, ASB13, RFK, EIF4A1, LRRC39, SUMO4, CACNA1S, TPST1, NIPSNAP3A, SSTR2, TXNRD3, DPY19L2, ZBTB26, TET3, ACOT2, UNC45B, CACNB1, RRAGD, EGR1, TMEM50B, GJD2, NADK2, ARHGAP15, ITM2A, SEPSECS, MMP11, PTOV1, MYOZ2, TSPO, WNT9A, CYP27C1, UBXN8, FSD1L, MYCL, IFT43, KHNYN, CAVIN4, TMEM45A, SAMTOR, CHST11, CCN1, DYRK2, NEK7, DCUN1D4, RAP2C, SCUBE3, RBM39, DLG2, CBX6, ZNF221, MICOS13, PANK3, KLHL31, BAG1, EFNA1, GALK2, SPOCK3, JUND, FAM13A, MIGA1, COL12A1, ADCY7, IDI1, LRP1B, AGAP3, ST3GAL5, ADAMTS17, ABCA2, USP46, STXBP6, EIF1, PLPPR2, TIGD2, DDX39B, PDE3A, MSRA, HS3ST3B1, MOAP1, KLF6, LUC7L2, JUNB, TMEM168, ZNF440, C1orf54, EGR3, TGFBR3, COL8A2, PPP1R15A, C1QTNF7, UBE3B, MYF5, SSH2, ZNF226, STT3B, CRELD1, NME5, CD164, LRRC3, C14orf39, TDO2, CALCRL, RPS6KA4, LMO3, TTN, RNF157, LBX1, SND1, CARD19, TTC33, PGBD4, TWF1, NFIL3, ACTR1B, BTG2, SPTB, RALGPS2, PLCE1, MED31, DMD, USP21, ZNF548, MYOM1, KLHL28, TRIM63, GADL1, STXBP5, EBF4, HES1, ZNF432, EBF2, OBSL1, WSB1, ANKRD44, SYDE2, SLC41A3, APOBEC2, MTURN, RNF149, ZCCHC4, HECA, METTL24, ABCB10, GJD4, SFMBT2, PPIP5K2, MTHFD2L, BDH2, SRGAP3, LTBP4, NMNAT1, CAV3, DLL1, YAP1, GOLGA8B, ANKRD1, BACH1, SLC26A2, NF1, PRDM16, ITGA4, NIT2, ARL6IP1, FREM1, HS2ST1, RPL29, SULT1C4, AFG2A, NPNT, NANP, CCDC22, NR4A1, COL5A3, SAR1B, ABL2, TMEM100, TRAM1L1, SRGAP2B, DNAJC18, HDIP1, SMIM13, NUDT19, MED30, TTBK2, ALDH4A1, MEF2C, STMN2, SMYD1, SMYD3, TAMALIN, BTBD6, SSX2IP, IER5, SAMD13, ROBO2, ELK4, SMAD2, GPR156, RPLP2, DMXL2, KCNJ11, BTG1, JUN, ZNF891, WDR82, ZDHHC21, ESD, FOS, PLD3, TMEM38A, C1orf105, EGR2, TBC1D32, NTN3, PRELID2, PCDHA6, SNX14, PRXL2C, RFNG, KLHL40, ACTN2, MSL1, TAS2R30, NLRP1, BCL2L2, DNALI1, GADD45A, NID2, BBS12, RAB33A, LYSMD4, ACADL, DPY19L4, ABLIM3, YPEL5, PM20D2, UBOX5, RTN4, CUEDC2, PLCXD2, TRIM16, USP20, H2BC26, KLHL9, TWIST1, SLITRK4, ATPSCKMT, ADGRA1, COL19A1, TNNI1, ZNF639, MBTPS2, SMCHD1, B3GALNT1, RNF227, RDH10, EFEMP1, CDC42EP5, ENO3, ABCD1, CTHRC1, CCNL1, VWA5A, EHBP1L1, OSR2, SCARF2, TTC32, FAM229B, MMUT, MIPOL1, KREMEN2, POU3F3, HES6, SIK1, OSBPL6, SEC22C, PKP1, ZNF467, SMTNL2, UTRN, ZSCAN23, PABPC4, WDR31, KLHDC1, DHRS7, DOCK6, GCFC2, ATRNL1, RHOB, SDK1, SCCPDH, SMIM8, ID3, STK25, ING3, CRYL1, ZNF543, NEK1, BMP5, TRIM32, PYROXD1, ZNF266, PARD6G, RP2, GLB1L, LRATD1, EMID1, PHKA1, NCOA7, SLITRK5, KLHL21, EXPH5, SLFN11, SOCS3, HJV, ARMCX3, PIGH, DYNC2LI1, RPL13
